Paper: PMC8238961
Source: Rummagene, which extracts columns of genes from supplementary tables. Genes are given as human symbols even where the study used another organism, and not in the table's order.

Column: 41467_2021_23899_MOESM5_ESM.xlsx-HDL_MODEL3_EA-UCSC_RefGene_Name
Caption: We identified 447, **2**  Supplementary Data 2
Genes (110): SMPD3, NOD2, ECE1, ABHD8, TRIM8, SAMD12, TRAF1, NFKBIE, ATOH8, LDLR, DDIT4, ARSG, PPP2R5A, GNAI2, SOCS3, GAPDH, MLLT1, PIEZO1, MNDA, TRIM71, PCED1B, NLRC5, FNDC11, CPSF6, APOBR, CUEDC1, GATAD2B, LONRF1, IRS2, EPS15, CDO1, B3GNT7, LETM1, NFE2L3, ZSCAN5B, LVRN, HEXIM1, CPNE2, SBF1, CHST11, HDAC4, SRRM2, STIMATE, DEDD2, HDC, CDH23, RNF145, RARA, ADCY7, POLR3GL, UFM1, PRKAR2A, IGFBP6, BAHCC1, SLC38A12, KAT6B, MYC, TK2, SKI, SEMA5A, ANXA4, TNS1, KLF13, ALDH2, SLC25A10, MMP9, MCM2, TRA2B, P4HB, TRIB1, SRF, ACTB, AKAP10, VAC14, BCL9L, TRIP6, PLBD1, SLC9A1, DHCR24, AKAP1, NPFFR1, PPP1R10, ZKSCAN1, EFCC1, EAF2, SLC51A, FSD2, ADORA2A, XXYLT1, FLT1, VMP1, RIN3, ETS1, BTG2, WRAP73, MYO5C, RCSD1, CALHM1, ANKRD33B, MYLIP, OSM, POR, ACOX2, CPNE6, CEBPE, CAMKMT, DENND4B, DAAM2, CAP2, CAMP

Column: 41467_2021_23899_MOESM5_ESM.xlsx-HDL_MODEL3_ALL-UCSC_RefGene_Name
Caption: We identified 447, **2**  Supplementary Data 2
Genes (138): NLRC5, ZSCAN5B, KAT6B, SOCS3, DEDD2, ETS1, BCL3, ANGPT4, BMPR1A, CEP135, DDOST, XXYLT1, SLC51A, FADS2, ACTB, TBKBP1, NFKBIE, STARD4, MMP9, HDAC4, HDC, DENND4B, PPFIBP2, EFCC1, STIMATE, SPIDR, BTG2, PIGL, PIEZO1, RNF145, DKK4, FSD2, P4HB, LDLR, MYLIP, KIF7, CAP2, APOBR, AKAP10, CORO2B, OLFML1, TEX30, DAAM2, POLR3GL, SRF, SERPINE3, SREBF2, IQGAP2, PRKAR2A, GAPDH, SQLE, LVRN, DDIT4, SFT2D3, BAHCC1, AKAP1, KLF13, ALDH2, CACNA2D3, ATG4D, CPNE6, NPFFR1, CAVIN1, B3GNT7, PCED1B, PPP1R10, CORO1A, TRIB1, MCM2, TRIM8, TRIP6, FCRLA, KIAA0319L, OSM, TNS1, BCL9L, GATAD2B, LONRF1, IGFBP6, MIS18BP1, JARID2, ANXA4, TBC1D1, MNDA, IKZF1, VMP1, SAMD12, RUNX3, UFM1, TRAF1, VTI1A, RFTN1, MLLT1, SLC9A1, ANKRD33B, CALHM1, TMEM45B, EAF2, DENND3, IRS2, PLBD1, CYRIA, CHST11, EPS15, NFE2L3, RIN3, POR, KCNJ5, MYO5C, IKBKB, CDH23, SBF1, TRERF1, LETM1, ACOX2, PRTFDC1, ADCY7, TMEM53, TRA2B, PPP2R5A, ATOH8, ARSG, WRAP73, HEXIM1, FNDC11, USP22, CPNE2, CLEC3B, MAMDC2, ECE1, CHRNG, TRIM71, DHCR24, CUEDC1, MYC, PTPRCAP, NOD2, DENND2D

Column: 41467_2021_23899_MOESM5_ESM.xlsx-HDL_MODEL4_EA-UCSC_RefGene_Name
Caption: We identified 447, **2**  Supplementary Data 2
Genes (34): TRA2B, OSM, TRIB1, MYO5C, BCL9L, CALHM1, TRAF1, MCM2, CDH23, CAP2, DENND4B, DHCR24, ECE1, ANXA4, IGFBP6, KLF13, FNDC11, SBF1, BAHCC1, MMP9, MYC, NLRC5, PLBD1, SLC38A12, GATAD2B, NFKBIE, B3GNT7, NRROS, BTG2, XXYLT1, P4HB, HEXIM1, ADCY7, MLLT1

Column: 41467_2021_23899_MOESM5_ESM.xlsx-HDL_MODEL4_ALL-UCSC_RefGene_Accession
Caption: We identified 447, **2**  Supplementary Data 2
Genes (48): MYLIP, GATAD2B, B3GNT7, SQLE, JARID2, MYC, ADCY7, SFT2D3, EFCC1, MMP9, MYO5C, PCED1B, IGFBP6, NFKBIE, TEX30, SRF, ARSG, PLBD1, SREBF2, BAHCC1, KCNJ5, IKZF1, ANKRD33B, DAAM2, PIEZO1, NLRC5, CDH23, SBF1, TRA2B, OSM, POR, HEXIM1, DHCR24, ECE1, DENND4B, FADS2, ANXA4, BCL9L, BTG2, ACTB, APOBR, KLF13, CUEDC1, MCM2, PIGR, CALHM1, TRAF1, TRIB1

Column: 41467_2021_23899_MOESM5_ESM.xlsx-LDL_MODEL3_EA-UCSC_RefGene_Name
Caption: We identified 447, **2**  Supplementary Data 2
Genes (8): DHCR24, PLCG2, FDFT1, NLRC5, JARID2, SQLE, MEDAG, APOB

Column: 41467_2021_23899_MOESM5_ESM.xlsx-LDL_MODEL3_ALL-UCSC_RefGene_Name
Caption: We identified 447, **2**  Supplementary Data 2
Genes (14): ABCA3, IFITM1, DHCR24, VMP1, APOB, SQLE, CELSR2, FDFT1, SREBF2, PLSCR1, EMC1, TAP1, NLRC5, SCD

Column: 41467_2021_23899_MOESM5_ESM.xlsx-LDL_MODEL4_EA-UCSC_RefGene_Name
Caption: We identified 447, **2**  Supplementary Data 2
Genes (6): NLRC5, APOB, SQLE, FDFT1, MEDAG, DHCR24

Column: 41467_2021_23899_MOESM5_ESM.xlsx-LDL_MODEL4_ALL-UCSC_RefGene_Accession
Caption: We identified 447, **2**  Supplementary Data 2
Genes (14): EMC1, SQLE, ABCA3, PLCG2, SREBF2, NLRC5, FDFT1, CELSR2, DHCR24, SCD, PLSCR1, TAP1, VMP1, APOB

Column: 41467_2021_23899_MOESM5_ESM.xlsx-TG_MODEL3_EA-UCSC_RefGene_Name
Caption: We identified 447, **2**  Supplementary Data 2
Genes (94): SEC31B, SBF1, AKAP1, SERINC2, SLC25A20, TRPM5, PCED1B, DEDD2, TXNIP, IGFBP6, RBM26, ANKS3, PHGDH, NFKBIE, MYO5C, LRP5, KLF11, NFE2L3, SLC6A9, ZNRF2, TGFB1, MUS81, BCL9L, ATL3, LRP11, SLC43A1, SKI, TNS1, UTRN, NMNAT3, IQSEC1, HIRIP3, BHLHE40, CHST11, ACOX2, COX4I1, UBR2, SESN2, PFKFB3, DENND3, RNF217, ZCCHC14, MYLIP, JARID2, CALHM1, DPEP2, WRAP73, SLC7A5, PLCG2, PIP5K1C, TECPR1, ANGPT4, CHMP4C, SAMM50, STC2, DENND4B, RNF145, ITGB8, POLR3GL, NOD2, ENTPD7, DHCR24, FAM117A, SAMD12, TPRG1, STK40, ROPN1L, RUBCN, FOXJ3, SH2B2, ARSG, VPS25, AKAP10, UFM1, DGKI, BCL2L10, NHERF1, VMP1, PDK4, ZNFX1, SLC7A11, POR, RAI1, EFCAB11, ZNF474, MAN2A2, KCNT2, SLC38A12, CCDC88C, P4HB, KRT7, AP1S1, SMYD5, SDK1

Column: 41467_2021_23899_MOESM5_ESM.xlsx-TG_MODEL3_AA-UCSC_RefGene_Name
Caption: We identified 447, **2**  Supplementary Data 2
Genes (22): SKI, DEDD2, VPS25, PFKFB3, EDEM1, AKAP1, SLC43A1, JARID2, TXNIP, CUEDC1, DHCR24, CHST11, MYLIP, CHRNG, SH2B2, RNF145, ABCA1, ROPN1L, SLC7A11, LIAT1, B2M, PHGDH

Column: 41467_2021_23899_MOESM5_ESM.xlsx-TG_MODEL3_ALL-UCSC_RefGene_Name
Caption: We identified 447, **2**  Supplementary Data 2
Genes (148): GAS7, SUGCT, TECPR1, TBCD, PFKFB3, BCL2L15, NHERF1, FAM193A, EAF2, SERINC2, CAB39L, CUEDC1, ITGB2, PCOLCE2, IGFBP6, VPS25, TRAPPC3, DENND4B, PNPO, WRAP73, IMPA2, SAMD12, PLCG2, RTN4RL1, ETS1, CALHM1, KLF11, ITGB8, ABTB2, JARID2, SLC12A9, AKAP10, HDAC4, KRT7, FOSL2, SH2B2, TPRG1, RBM26, EDEM1, LRP5, COX4I1, SKI, SEC16A, C5orf46, ANP32B, TXNIP, SMYD5, ZNF474, LIAT1, STC2, SESN2, UFM1, TRPM5, DQX1, SERINC5, RAI1, PIP5K1C, CHST11, SLC43A1, ANKIB1, FAM117A, RNF217, VMP1, BCL2L10, SAMM50, ATL3, POR, PCED1B, B2M, ENTPD7, SLC25A20, MYO5C, PDK4, CHRNG, RUBCN, AKAP1, ZNF512, FLOT1, METTL8, SLC7A5, BAHCC1, FOXJ3, XYLT1, S100A2, ANKRD28, NFE2L3, NOD2, SNTG1, IQGAP2, MAN2A2, ZNF608, KCNT2, LCN6, TRIB1, BHLHE40, ABCA1, MYLIP, ZNRF2, CCN1, LFNG, SLC6A9, PHGDH, VPS52, STK40, PGS1, INPP5A, BCL9L, SCD, POLR3GL, ZNFX1, CYRIA, SCHIP1, TNS1, SORL1, TNF, NFKBIE, CREB3L3, UTRN, WIZ, MUS81, P4HB, ZCCHC14, ROPN1L, RNF144A, ANGPT4, TSPAN2, RNF145, AP1S1, ANKS3, ACOX2, DENND3, FAM107B, DHCR24, DEDD2, SEC31B, TGFB1, TRAF3IP3, SEC14L3, SECISBP2L, TAF1B, ARSG, SDK1, B3GALT4, SLC7A11, CCDC57, EFCAB11, ZNF48, ZNRF1

Column: 41467_2021_23899_MOESM5_ESM.xlsx-TG_MODEL4_AA-UCSC_RefGene_Name
Caption: We identified 447, **2**  Supplementary Data 2
Genes (15): ROPN1L, TACC1, SLC7A11, B2M, RNF145, MYLIP, LIAT1, SKI, PHGDH, CHRNG, VPS25, SLC43A1, EDEM1, ABCA1, TXNIP

Column: 41467_2021_23899_MOESM5_ESM.xlsx-TG_MODEL4_ALL-UCSC_RefGene_Name
Caption: We identified 447, **2**  Supplementary Data 2
Genes (73): TECPR1, KLF11, TRAPPC3, BCL2L10, TXNIP, KSR1, PHGDH, MYO5C, VPS52, SEC31B, RBM26, ZNRF2, DCHS1, SUGCT, DHCR24, C5orf46, XYLT1, AKAP1, SLC12A9, SLC7A11, SECISBP2L, ZNFX1, TRPM5, KRT7, VMP1, ANP32B, SLC25A20, EFCAB11, SCD, TACC1, POR, MUS81, SNTG1, AKAP10, SAMD12, CHRNG, EDEM1, TAF1B, CCR7, MAN2A2, SKI, ZNF608, CYRIA, LRP5, DQX1, SLC43A1, ANKIB1, ROPN1L, FAM117A, DEDD2, ABCA1, CHST11, RNF145, KCNT2, P4HB, NFKBIE, PLCG2, TSPAN2, AP1S1, PGS1, POLR3GL, PFKFB3, SESN2, ZNF474, JARID2, SMYD5, MYLIP, PDK4, STC2, SH2B2, IMPA2, RAI1, VPS25

Column: 41467_2021_Article_23899.nxml--GENE
Caption: When comparing results across all 3 racial/ethnic groups, we identified 4, 1, and **2**  CpGs significantly associated with lipids levels in more than one racial/ethnic groupDHCR24PHOSPHO1ABCG1PARP9SARSPHGDHTXNIPSLC7A11RNF145MYLIPPTK7SLC43A1CPT1AC14orf43SREBF1MIR33B;SREBF1VPS25SLC1A5
Genes (16): PARP9, PHGDH, CPT1A, DHCR24, SREBF1, TXNIP, SLC43A1, MIDEAS, ABCG1, MYLIP, PHOSPHO1, RNF145, PTK7, SLC1A5, VPS25, SLC7A11

Column: 41467_2021_23899_MOESM8_ESM.xlsx-within_10mb-Unnamed_4
Caption: 106 genes had both CpGs and SNPs significantly associated with a blood lipid: apolipoprotein A**5**  Supplementary Data 5
Genes (15): SLC1A5, CPT1A, ABCG1, MIDEAS, MYLIP, PHOSPHO1, TXNIP, SREBF1, DHCR24, VPS25, PHGDH, PTK7, PARP9, SLC43A1, RNF145

Column: 41467_2021_23899_MOESM8_ESM.xlsx-within_10mb-Unnamed_9
Caption: 106 genes had both CpGs and SNPs significantly associated with a blood lipid: apolipoprotein A**5**  Supplementary Data 5
Genes (39): ARHGEF15, APOE, COL18A1, FGF21, DOCK7, APOC1, FPR3, RPL23A, KAT5, VEGFB, MYRF, FADS1, CD300LG, CELSR2, KPNB1, SLC46A1, CERS2, PTTG1IP, DGKG, SYNJ2BP, LLGL1, NR1I2, PCSK9, KPNA1, PEMT, BCAM, FUT2, SCAF1, VTN, SLC17A2, UVRAG, SIPA1, DNAJC13, PARP9, CELF1, NR1H3, ACP2, ERLIN1, ILRUN

Column: 41467_2021_23899_MOESM8_ESM.xlsx-within_10mb-Unnamed_10
Caption: 106 genes had both CpGs and SNPs significantly associated with a blood lipid: apolipoprotein A**5**  Supplementary Data 5
Genes (31): CD300LG, MIDEAS, APOE, SGPP1, ADCY5, LILRA3, OSBPL7, CYP26A1, HFE, GSK3B, LRP4, PEMT, PLCB3, TIMD4, KAT5, CHUK, ILRUN, ARHGEF15, ACAD11, SORT1, ANXA9, MYLIP, PCSK9, COL18A1, TTC9, ETV5, ANGPTL3, STARD3, VEGFA, VTN, HAS1
